Paper: PMC5701448
Source: Rummagene, which extracts columns of genes from supplementary tables. Genes are given as human symbols even where the study used another organism, and not in the table's order.

Column: 13046_2017_636_MOESM8_ESM.docx-1-Gene_Name
Genes (10): BAX, BBC3, CFLAR, GAPDH, IFI27, IL6, NANOG, PIK3CA, POU5F1, SOX2

Column: 13046_2017_636_MOESM1_ESM.xlsx-Exclusive_for_untreated-Unnamed_1
Genes (68): ACAT1, ADSL, BAX, BOP1, BYSL, CANX, CAPZA1, CTBP2, DCXR, DDX21, DNAJC8, DYNC1LI1, ELOB, ELOC, GABPA, GRSF1, GTF2E1, GTF3C2, GTF3C5, HEATR1, HMGA1, HMGB1, HNRNPH2, HSP90AB1, HSPD1, IDE, ILF2, IRF3, ITGAV, MACROH2A1, MITD1, NAA38, NACA, NACC1, NFIA, NFIC, NFIX, NUP155, NUP37, OGT, PELP1, PIN4, PNPT1, RAC1, RAE1, RANBP2, RCC1, RNPS1, SET, SLC25A5, SLC25A6, SMARCC1, SNRPA, SNW1, SREK1, SRPRB, SRRM2, SSR1, TCF7, TPR, TRRAP, TYMS, VASP, WDR12, YWHAZ, ZNF483, ZRANB2, ZYX

Column: 13046_2017_636_MOESM1_ESM.xlsx-Exclusive_for_treated-Unnamed_1
Genes (53): ACTB, AHNAK, ANP32E, ANXA5, APC, BLTP3B, C1QBP, CNPY2, CREB1, CTNNB1, EIF5B, EPRS1, ESRP1, FOXP3, GAPDH, GOLGA4, H4C1, H4C8, HMGB1, HNRNPK, HNRNPL, HSP90AA1, HSPD1, IGF2BP1, IGF2BP2, IGF2BP3, JUNB, LRPPRC, MATR3, MCAT, MXD1, NFKB1, NFKB2, NME2, PABPC4, PPIA, PPP1CC, RDX, SF1, SMAD3, SNRPA, SNRPD2, SOX21, SSBP1, STAT4, TCF4, TEX10, TFAM, TMPO, TPM2, TUBB2A, ZFP36L1, ZNF646

Column: 13046_2017_636_MOESM1_ESM.xlsx-Common_factors-Unnamed_2
Genes (66): ACIN1, APC, BRD4, CBX3, CCAR1, COX5A, CTBP2, DCXR, DDX1, DHX9, EIF4A3, EIF5B, ELOB, ENO1, EP300, ESR1, FLNA, GCK, GSTM2, GTF3C2, GTF3C5, H2BC11, HDAC1, HDAC2, HINT1, HNRNPC, HNRNPH2, HNRNPK, HNRNPM, INTS3, LSM2, MIF, MPG, MTHFD1, NAT10, NCBP1, NFIA, NUP210, PABPC4, PAFAH1B1, PCNA, PNPT1, POLR2B, POLR2H, PQBP1, PRPF19, RAB7A, RAC1, RPS20, RPS25, SEC23A, SETX, SF3A1, SF3B3, SFPQ, SNRNP200, SNRPC, SNRPD3, SRM, STRAP, TRMT9B, TTN, UBA52, UROS, UTP14A, ZNF638
